Paper: PMC9797045
Source: Rummagene, which extracts columns of genes from supplementary tables. Genes are given as human symbols even where the study used another organism, and not in the table's order.

Column: Table_1.xlsx-Sheet1-symbol
Caption: the optimal value of λ. The regression coefficient of each gene is shown in **Table S1**  The regression coefficient of each gene  Click here for additional data file
Genes (8): CXCR4, RGS2, SLCO2A1, FNDC1, APOD, SNCG, DUSP1, GPX3
